Paper: PMC13631057
Gene lists read by software from the paper's tables and supplementary files (Rummagene). Names were converted to human gene symbols, whatever the organism studied; row order is not kept.

Column: v1.xml-Table_4-Representative_pathway-associated_DEG
Genes (13): MR1, HMOX1, BHMT, HBB, FTH1, F13B, TAT, CD209, HLA-DPB1, CFB, COL3A1, NCF4, NOS2

Column: Data_Sheet_1.docx-1-Gene
Genes (9): MYD88, HLA-DPB1, MIF, FTH1, CFB, CTSL, CLEC17A, NOS2, LPL
